Paper: PMC7756625
Gene lists read by software from the paper's tables and supplementary files (Rummagene). Names were converted to human gene symbols, whatever the organism studied; row order is not kept.

Column: IJC-148-731-s002.xlsx-2-fold_wo-gene_short_name
Caption: role of CRYM on thyroid hormone signaling and its negative association with advanced PCa, **1**  Supplementary Table List of deregulated genes by CRYM overexpression  Click here for additional data file
Genes (554): AADAT ABCA1 ABCA4 ABCC8 ABHD2 ACP3 ACP4 ACSL3 ACTA2 ACTG2 ADAMTS15 ADARB2 ADH1C ADRA2A ADRB1 ADRB2 AGXT AKR1D1 AMIGO2 AMPD3 AMTN ANK1 ANK3 ANKRD37 ANKRD9 APLN APOA5 APOF ASB2 ASCL2 ASF1B ASRGL1 ATAD2 ATG9B ATP10A ATP2B1 ATP8A1 ATRNL1 AURKB B3GNT5 BCAS1 BCL3 BEST4 BFSP1 BHLHA15 BHLHE40 BIRC5 BLNK BLVRB BMF BPIFB1 BRI3BP BTC C16orf96 C1QTNF1 C1QTNF6 C2orf72 CACHD1 CAP2 CAPN8 CBLN2 CCDC154 CCDC27 CCDC83 CCN2 CCNO CD177 CD34 CDC42EP1 CDC45 CDC6 CDHR1 CDKN2D CDKN3 CDSN CENPM CENPU CFAP221 CHAC1 CHRNA2 CIMAP3 CKS1B CMTM8 CNKSR3 CNN2 COL27A1 COL5A2 COL9A2 COPZ2 COQ10A CREB5 CREG2 CRISP3 CROT CRYM CYP11A1 CYP1A1 CYP26A1 CYP3A43 CYP3A5 DAPK1 DCXR DDC DDIT4 DEFB132 DEGS1 DEGS2 DEPDC1 DEUP1 DHRS3 DHRS7 DIO3 DIPK2A DLX1 DMRT1 DPP4 DTL DTNA DTX3 DUSP23 DUSP4 DYRK3 E2F1 E2F7 E2F8 EBF3 EFHC2 EFNB3 ELAPOR1 ELN ELOVL2 ELOVL7 EMID1 ENC1 ENG EPHA7 EPSTI1 ERO1A F3 FAM131C FAM234B FAM43A FAM8A1 FANCI FASN FBN1 FBXO32 FGF13 FGF21 FGFR3 FHDC1 FHL2 FKBP5 FLYWCH2 FMN1 FN1 FOS FOXJ3 FOXN4 FOXO6 FSD1 FUT3 FXYD5 GABRD GADD45A GADD45B GASK1B GBE1 GBP1 GDF15 GHRHR GLP1R GLRX2 GLYATL1B GMEB2 GNB4 GOLPH3L GPC6 GPCPD1 GPR158 GPR19 GPRIN2 GPT2 GRB10 GRIK1 GRIK2 GRIN1 GSDMC GSDME GSTA2 H1-2 H2AC15 H2AC6 H2AC8 H2BC5 H3C6 H4C12 H4C5 HEG1 HEPACAM HEPN1 HES1 HES4 HEY1 HGD HK2 HLF HMGCS2 HMOX1 HPGD HR HRNR HS3ST1 ID1 ID3 IDI1 IFI27L2 IGF1 IGF1R IL36G IMPG1 INPP4B INSIG1 IQUB IRS1 ITGB4 JDP2 KCND2 KCNK1 KCNK13 KHDRBS3 KIF17 KIF22 KIF3C KLF4 KLF7 KLF8 KLK15 KLK2 KLK3 KNTC1 KRT14 KRT19 KRT20 KRT75 LAMA1 LAT2 LCN2 LDLR LDLRAD1 LEF1 LEO1 LGALS8 LIMCH1 LMO2 LMX1A LRFN2 LRRC10B LRRC31 LRRC32 LST1 MAB21L4 MAD2L1 MAK MAN1A1 MAP7D2 MAPK10 MAPK6 MAST4 MATN3 MBOAT2 MCIDAS MCM3 MCTP1 MDGA1 MDK MEIG1 MELK MFHAS1 MFSD2A MID1 MKNK2 MLKL MMD MMP10 MOCOS MPC2 MPIG6B MRGPRE MS4A8 MSMB MTHFD2 MYBL2 MYO1B MYOD1 NAIP NEIL3 NFATC2 NIBAN1 NINL NIPSNAP3A NIPSNAP3B NKX3-1 NOS3 NPPC NPY4R NR4A2 NRG3 NRGN NRXN2 NTF3 NWD1 OAT OBSCN OGFRL1 OLIG1 OPN1SW OPRK1 OPRL1 OR51E1 OSBPL3 OSBPL6 OSR2 P2RX2 P3H2 PACRG PALMD PAQR4 PBX1 PCDH11X PCDH11Y PCDHB10 PCDHB11 PCDHB14 PCDHB15 PCED1B PCK2 PCOLCE2 PCP4L1 PDE2A PDK1 PDLIM5 PGBD5 PGC PGK1 PGM2L1 PGR PHGR1 PHLDA2 PIMREG PKIB PKMYT1 PKNOX2 PKP4 PLA2G2A PLA2G4D PLA2G5 PLB1 PLCB2 PLD1 PLEKHF1 PLEKHS1 PLK4 PMAIP1 PMEPA1 POFUT4 POPDC1 POTEF PPFIA2 PPP1R1B PPP4R4 PRAG1 PRC1 PRKN PRSS22 PRSS27 PRTN3 PRUNE2 PTGER3 PTGER4 PTHLH PTPRJ RAB12 RAB31 RAC3 RAD51 RAD51AP1 RANBP3L RASD1 RASSF3 RBM24 RBPMS2 REG4 RELT RFC3 RFLNB RGCC RHOH RMI2 RNASEH2A RNF152 RNF223 RNLS ROPN1L RRM2 RTN1 S100P SAMD4A SAP30 SAPCD2 SCARB1 SCNN1G SCUBE3 SDR16C5 SECTM1 SELENOW SEMA3C SERPINH1 SERTAD4 SESN1 SESN3 SFTPA2 SGK1 SGMS1 SH2D3C SHC2 SHCBP1 SI SLAMF9 SLC12A2 SLC12A6 SLC16A6 SLC1A4 SLC24A3 SLC25A33 SLC25A48 SLC2A1 SLC2A10 SLC2A3 SLC2A9 SLC30A10 SLC38A9 SLC43A1 SLC44A5 SLC45A2 SLC5A1 SLC6A16 SLC6A20 SLC7A9 SLCO2A1 SLPI SNAI2 SOCS2 SOX9 SPRY1 SPTLC3 ST3GAL4 ST6GALNAC1 ST6GALNAC5 STC1 STING1 STK17B STK39 STMND1 STRIP2 STX19 SUSD2 SUSD6 SYNE3 SYNPO SYT12 SYT4 SYTL2 SYTL4 TAGLN2 TAMALIN TAOK3 TARS3 TBX10 TBX15 TBX19 TCAF2 TCERG1L TCF19 TCIM TEDDM1 TET1 TFAP2C TFCP2 TFF1 TFF3 TGM3 THSD4 TIFA TINAGL1 TK1 TLCD3B TLL1 TLL2 TLNRD1 TM4SF18 TMEFF2 TMEM121B TMEM176B TMEM47 TMPRSS11E TMPRSS2 TNC TNFAIP8 TNFRSF11B TNFRSF13C TNFRSF19 TNFRSF8 TNFSF10 TNS4 TOX3 TP53INP2 TPO TRIB2 TRIB3 TRMT11 TRPM3 TRPM8 TRPV5 TSHZ3 TSPAN8 TTR TUBA1A TXNIP UGT2B10 UGT2B11 UGT2B15 UGT2B17 UGT2B4 UHRF1 UMODL1 USP54 VANGL2 VIM VNN2 VSTM2L VWA2 WNT4 WNT5A XDH ZBTB43 ZFP2 ZFPM1 ZMAT1 ZNF367 ZNF629 ZNF697 ZNF703 ZPLD1

Column: IJC-148-731-s002.xlsx-2-fold_wo-ensembl_gene_id
Genes (550): AADAT ABCA1 ABCA4 ABCC8 ABHD2 ACP3 ACP4 ACSL3 ACTA2 ACTG2 ADAMTS15 ADARB2 ADH1C ADRA2A ADRB1 ADRB2 AGXT AKR1D1 AMIGO2 AMPD3 AMTN ANK1 ANK3 ANKRD37 ANKRD9 APLN APOA5 APOF ASB2 ASCL2 ASF1B ASRGL1 ATAD2 ATG9B ATP10A ATP2B1 ATP8A1 ATRNL1 AURKB AZIN2 B3GNT5 BCAS1 BCL3 BEST4 BFSP1 BHLHA15 BHLHE40 BIRC5 BLNK BLVRB BMF BPIFB1 BRI3BP BTC C16orf96 C1QTNF1 C1QTNF6 C2orf72 CACHD1 CAP2 CAPN8 CBLN2 CCDC154 CCDC27 CCDC83 CCN2 CCNO CD177 CD34 CDC42EP1 CDC45 CDC6 CDHR1 CDKN2D CDKN3 CDSN CENPM CENPU CFAP221 CHAC1 CHRNA2 CIMAP3 CKS1B CMTM8 CNKSR3 CNN2 COL27A1 COL5A2 COL9A2 COPZ2 COQ10A CREB5 CREG2 CRISP3 CROT CRYM CYP11A1 CYP1A1 CYP26A1 CYP3A43 CYP3A5 DAPK1 DCXR DDC DDIT4 DEFB132 DEGS1 DEGS2 DEPDC1 DEUP1 DHRS3 DHRS7 DIO3 DIPK2A DLX1 DMRT1 DPP4 DTL DTNA DTX3 DUSP23 DUSP4 DYRK3 E2F1 E2F7 E2F8 EBF3 EFHC2 EFNB3 ELAPOR1 ELN ELOVL2 ELOVL7 EMID1 ENC1 ENG EPHA7 EPSTI1 ERO1A F3 FAM131C FAM234B FAM43A FAM8A1 FANCI FASN FBN1 FBXO32 FGF13 FGF21 FGFR3 FHDC1 FHL2 FKBP5 FLYWCH2 FMN1 FN1 FOS FOXJ3 FOXN4 FOXO6 FSD1 FUT3 FXYD5 GABRD GADD45A GADD45B GASK1B GBE1 GBP1 GDF15 GHRHR GLP1R GLRX2 GLYATL1B GMEB2 GNB4 GOLPH3L GPC6 GPCPD1 GPR158 GPR19 GPRIN2 GPT2 GRB10 GRIK1 GRIK2 GRIN1 GSDMC GSDME GSTA2 H1-2 H2AC6 H2BC4 H2BC5 HEG1 HEPACAM HEPN1 HES1 HES4 HEY1 HGD HK2 HLF HMGCS2 HMOX1 HPGD HR HRNR HS3ST1 ID1 ID3 IDI1 IFI27L2 IGF1 IGF1R IL36G IMPG1 INPP4B INSIG1 IQUB IRS1 ITGB4 JDP2 KCND2 KCNK1 KCNK13 KHDRBS3 KIF17 KIF22 KIF3C KLF4 KLF7 KLF8 KLK15 KLK2 KLK3 KNTC1 KRT14 KRT19 KRT20 KRT75 LAMA1 LAT2 LCN2 LDLR LDLRAD1 LEF1 LEO1 LGALS8 LIMCH1 LMO2 LMX1A LRFN2 LRRC10B LRRC31 LRRC32 LST1 MAB21L4 MAD2L1 MAK MAN1A1 MAP7D2 MAPK10 MAPK6 MAST4 MATN3 MBOAT2 MCIDAS MCM3 MCTP1 MDGA1 MDK MEIG1 MELK MFHAS1 MFSD2A MID1 MKNK2 MLKL MMD MMP10 MOCOS MPC2 MPIG6B MRGPRE MS4A8 MTHFD2 MYBL2 MYO1B MYOD1 NAIP NEIL3 NFATC2 NIBAN1 NINL NIPSNAP3A NIPSNAP3B NKX3-1 NOS3 NPPC NPY4R NR4A2 NRG3 NRGN NRXN2 NTF3 NWD1 OAT OBSCN OGFRL1 OLIG1 OPN1SW OPRK1 OPRL1 OR51E1 OSBPL3 OSBPL6 OSR2 P2RX2 P3H2 PACRG PALMD PAQR4 PBX1 PCDH11X PCDH11Y PCDHB10 PCDHB11 PCDHB14 PCDHB15 PCED1B PCK2 PCOLCE2 PCP4L1 PDE2A PDK1 PDLIM5 PGBD5 PGC PGK1 PGM2L1 PGR PHGR1 PHLDA2 PIMREG PKIB PKMYT1 PKNOX2 PKP4 PLA2G2A PLA2G4D PLA2G5 PLB1 PLCB2 PLD1 PLEKHF1 PLEKHS1 PLK4 PMAIP1 PMEPA1 POFUT4 POPDC1 POTEF PPFIA2 PPP1R1B PPP4R4 PRC1 PRKN PRSS22 PRSS27 PRTN3 PRUNE2 PTGER3 PTGER4 PTHLH PTPRJ RAB12 RAB31 RAB6D RAC3 RAD51 RAD51AP1 RANBP3L RASD1 RASSF3 RBM24 RBPMS2 REG4 RELT REXO5 RFC3 RFLNB RGCC RHOH RMI2 RNASEH2A RNF152 RNF223 RNLS ROPN1L RRM2 RTN1 S100P SAMD4A SAP30 SAPCD2 SCARB1 SCNN1G SCUBE3 SDR16C5 SECTM1 SELENOW SEMA3C SERPINH1 SERTAD4 SESN1 SESN3 SFTPA2 SGK1 SGMS1 SH2D3C SHC2 SHCBP1 SI SLAMF9 SLC12A2 SLC12A6 SLC16A6 SLC1A4 SLC24A3 SLC25A33 SLC25A48 SLC2A1 SLC2A10 SLC2A3 SLC2A9 SLC30A10 SLC38A9 SLC43A1 SLC44A5 SLC45A2 SLC5A1 SLC6A16 SLC6A20 SLC7A9 SLCO2A1 SLPI SNAI2 SOCS2 SOX9 SPDYE21 SPRY1 SPTLC3 ST3GAL4 ST6GALNAC1 ST6GALNAC5 STC1 STING1 STK17B STK39 STMND1 STRIP2 STX19 SUSD2 SUSD6 SYNE3 SYNPO SYT12 SYT4 SYTL2 SYTL4 TAGLN2 TAMALIN TAOK3 TARS3 TBX10 TBX15 TBX19 TCAF2 TCERG1L TCF19 TCIM TEDDM1 TET1 TFAP2C TFCP2 TFF1 TFF3 TGM3 THSD4 TIFA TINAGL1 TK1 TLCD3B TLL1 TLL2 TLNRD1 TM4SF18 TMEFF2 TMEM121B TMEM176B TMEM47 TMPRSS11E TMPRSS2 TNC TNFAIP8 TNFRSF11B TNFRSF13C TNFRSF19 TNFRSF8 TNFSF10 TNS4 TOX3 TP53INP2 TPO TRIB2 TRIB3 TRMT11 TRPM3 TRPM8 TRPV5 TSHZ3 TSPAN8 TTR TUBA1A UGT2B10 UGT2B11 UGT2B15 UGT2B17 UGT2B4 UMODL1 USP54 VANGL2 VIM VNN2 VSTM2L VWA2 WNT4 WNT5A XDH ZBTB43 ZFP2 ZFPM1 ZMAT1 ZNF367 ZNF629 ZNF697 ZNF703 ZPLD1

Column: IJC-148-731-s002.xlsx-IPA_2fold_wo-Unnamed_1
Genes (548): AADAT ABCA1 ABCA4 ABCC8 ABHD2 ACP3 ACP4 ACTA2 ACTG2 ADAMTS15 ADARB2 ADH1C ADRA2A ADRB1 ADRB2 AGXT AKR1D1 AMIGO2 AMPD3 AMTN ANK1 ANK3 ANKRD37 ANKRD9 APLN APOA5 APOF ASB2 ASCL2 ASF1B ASRGL1 ATAD2 ATG9B ATP10A ATP2B1 ATP8A1 ATRNL1 AURKB AZIN2 B3GNT5 BCAS1 BCL3 BEST4 BFSP1 BHLHA15 BHLHE40 BIRC5 BLNK BLVRB BMF BPIFB1 BRI3BP BTC C16orf96 C1QTNF1 C1QTNF6 C2orf72 CACHD1 CAP2 CAPN8 CBLN2 CCDC154 CCDC27 CCDC83 CCN2 CCNO CD177 CD34 CDC42EP1 CDC45 CDC6 CDHR1 CDKN2D CDKN3 CDSN CENPM CENPU CFAP221 CHAC1 CHRNA2 CIMAP3 CKS1B CMTM8 CNKSR3 CNN2 COL27A1 COL5A2 COL9A2 COPZ2 COQ10A CREB5 CREG2 CRISP3 CROT CRYM CYP11A1 CYP1A1 CYP26A1 CYP3A43 CYP3A5 DAPK1 DCXR DDC DDIT4 DEFB132 DEGS1 DEGS2 DEPDC1 DEUP1 DHRS3 DHRS7 DIO3 DIPK2A DLX1 DMRT1 DPP4 DTL DTNA DTX3 DUSP23 DUSP4 DYRK3 E2F1 E2F7 E2F8 EBF3 EFHC2 EFNB3 ELAPOR1 ELN ELOVL2 ELOVL7 EMID1 ENC1 ENG EPHA7 EPSTI1 ERO1A F3 FAM131C FAM234B FAM43A FAM8A1 FANCI FASN FBN1 FBXO32 FGF13 FGF21 FGFR3 FHDC1 FHL2 FKBP5 FLYWCH2 FMN1 FN1 FOS FOXJ3 FOXN4 FOXO6 FSD1 FUT3 FXYD5 GABRD GADD45A GADD45B GASK1B GBE1 GBP1 GDF15 GHRHR GLP1R GLRX2 GLYATL1B GMEB2 GNB4 GOLPH3L GPC6 GPCPD1 GPR158 GPR19 GPRIN2 GPT2 GRB10 GRIK1 GRIK2 GRIN1 GSDMC GSDME GSTA2 H1-2 H2AC6 H2BC4 H2BC5 HEG1 HEPACAM HEPN1 HES1 HES4 HEY1 HGD HK2 HLF HMGCS2 HMOX1 HPGD HR HRNR HS3ST1 ID1 ID3 IDI1 IFI27L2 IGF1 IGF1R IL36G IMPG1 INPP4B INSIG1 IQUB IRS1 ITGB4 JDP2 KCND2 KCNK1 KCNK13 KHDRBS3 KIF17 KIF22 KIF3C KLF4 KLF7 KLF8 KLK15 KLK2 KLK3 KNTC1 KRT14 KRT19 KRT20 KRT75 LAMA1 LAT2 LCN2 LDLR LDLRAD1 LEF1 LEO1 LGALS8 LIMCH1 LMO2 LMX1A LRFN2 LRRC10B LRRC31 LRRC32 LST1 MAB21L4 MAD2L1 MAK MAN1A1 MAP7D2 MAPK10 MAPK6 MAST4 MATN3 MBOAT2 MCIDAS MCM3 MCTP1 MDGA1 MDK MELK MFHAS1 MFSD2A MID1 MKNK2 MLKL MMD MMP10 MOCOS MPC2 MPIG6B MRGPRE MS4A8 MTHFD2 MYBL2 MYO1B MYOD1 NAIP NEIL3 NFATC2 NIBAN1 NINL NIPSNAP3A NIPSNAP3B NKX3-1 NOS3 NPPC NPY4R NR4A2 NRG3 NRGN NRXN2 NTF3 NWD1 OAT OBSCN OGFRL1 OLIG1 OPN1SW OPRK1 OPRL1 OR51E1 OSBPL3 OSBPL6 OSR2 P2RX2 P3H2 PACRG PALMD PAQR4 PBX1 PCDH11X PCDH11Y PCDHB10 PCDHB11 PCDHB14 PCDHB15 PCED1B PCK2 PCOLCE2 PCP4L1 PDE2A PDK1 PDLIM5 PGBD5 PGC PGK1 PGM2L1 PGR PHGR1 PHLDA2 PIMREG PKIB PKMYT1 PKNOX2 PKP4 PLA2G2A PLA2G4D PLA2G5 PLB1 PLCB2 PLD1 PLEKHF1 PLEKHS1 PLK4 PMAIP1 PMEPA1 POFUT4 POPDC1 POTEF PPFIA2 PPP1R1B PPP4R4 PRC1 PRKN PRSS22 PRSS27 PRTN3 PRUNE2 PTGER3 PTGER4 PTHLH PTPRJ RAB12 RAB31 RAB6D RAC3 RAD51 RAD51AP1 RANBP3L RASD1 RASSF3 RBM24 RBPMS2 REG4 RELT REXO5 RFC3 RFLNB RGCC RHOH RMI2 RNASEH2A RNF152 RNF223 RNLS ROPN1L RRM2 RTN1 S100P SAMD4A SAP30 SAPCD2 SCARB1 SCNN1G SCUBE3 SDR16C5 SECTM1 SELENOW SEMA3C SERPINH1 SERTAD4 SESN1 SESN3 SFTPA2 SGK1 SGMS1 SH2D3C SHC2 SHCBP1 SI SLAMF9 SLC12A2 SLC12A6 SLC16A6 SLC1A4 SLC24A3 SLC25A33 SLC25A48 SLC2A1 SLC2A10 SLC2A3 SLC2A9 SLC30A10 SLC38A9 SLC43A1 SLC44A5 SLC45A2 SLC5A1 SLC6A16 SLC6A20 SLC7A9 SLCO2A1 SLPI SNAI2 SOCS2 SOX9 SPDYE21 SPRY1 SPTLC3 ST3GAL4 ST6GALNAC1 ST6GALNAC5 STC1 STING1 STK17B STK39 STMND1 STRIP2 STX19 SUSD2 SUSD6 SYNE3 SYNPO SYT12 SYT4 SYTL2 SYTL4 TAGLN2 TAMALIN TAOK3 TARS3 TBX10 TBX15 TBX19 TCAF2 TCERG1L TCF19 TCIM TEDDM1 TET1 TFAP2C TFCP2 TFF1 TFF3 TGM3 THSD4 TIFA TINAGL1 TK1 TLCD3B TLL1 TLL2 TLNRD1 TM4SF18 TMEFF2 TMEM121B TMEM176B TMEM47 TMPRSS11E TMPRSS2 TNC TNFAIP8 TNFRSF11B TNFRSF13C TNFRSF19 TNFRSF8 TNFSF10 TNS4 TOX3 TP53INP2 TPO TRIB2 TRIB3 TRMT11 TRPM3 TRPM8 TRPV5 TSHZ3 TSPAN8 TTR TUBA1A UGT2B10 UGT2B11 UGT2B15 UGT2B17 UGT2B4 UMODL1 USP54 VANGL2 VIM VNN2 VSTM2L VWA2 WNT4 WNT5A XDH ZBTB43 ZFP2 ZFPM1 ZMAT1 ZNF367 ZNF629 ZNF697 ZNF703 ZPLD1

Column: IJC-148-731-s002.xlsx-IPA_2fold_wo-Unnamed_3
Genes (544): AADAT ABCA1 ABCA4 ABCC8 ABHD2 ACP3 ACP4 ACTA2 ACTG2 ADAMTS15 ADARB2 ADH1C ADRA2A ADRB1 ADRB2 AGXT AKR1D1 ALPK2 AMIGO2 AMPD3 AMTN ANK1 ANK3 ANKRD37 ANKRD9 APLN APOA5 APOF ASB2 ASCL2 ASF1B ASRGL1 ATAD2 ATG9B ATP10A ATP2B1 ATP8A1 ATRNL1 AURKB AZIN2 B3GNT5 BCAS1 BCL3 BEST4 BFSP1 BHLHA15 BHLHE40 BIRC5 BLNK BLVRB BMF BPIFB1 BRI3BP BTC C16orf96 C1QTNF1 C1QTNF6 C2orf72 CACHD1 CAP2 CAPN8 CBLN2 CCDC154 CCDC27 CCDC83 CCN2 CCNO CD177 CD34 CDC42EP1 CDC45 CDC6 CDHR1 CDKN2D CDKN3 CDSN CENPM CENPU CFAP221 CHAC1 CHRNA2 CIMAP3 CKS1B CMTM8 CNKSR3 CNN2 COL27A1 COL5A2 COL9A2 COPZ2 COQ10A CREB5 CREG2 CRISP3 CROT CRYM CYP11A1 CYP1A1 CYP26A1 CYP3A43 CYP3A5 DAPK1 DCXR DDC DDIT4 DEFB132 DEGS1 DEGS2 DEPDC1 DEUP1 DHRS3 DHRS7 DIO3 DIPK2A DLX1 DMRT1 DPP4 DTL DTNA DTX3 DUSP23 DUSP4 DYRK3 E2F1 E2F7 E2F8 EBF3 EFHC2 EFNB3 ELAPOR1 ELN ELOVL2 ELOVL7 EMID1 ENC1 ENG EPHA7 EPSTI1 ERO1A F3 FAM131C FAM234B FAM43A FAM8A1 FANCI FASN FBN1 FBXO32 FGF13 FGF21 FGFR3 FHDC1 FHL2 FKBP5 FLYWCH2 FMN1 FN1 FOS FOXJ3 FOXN4 FOXO6 FSD1 FUT3 FXYD5 GABRD GADD45A GADD45B GASK1B GBE1 GBP1 GDF15 GHRHR GLP1R GLRX2 GLYATL1B GMEB2 GNB4 GOLPH3L GPC6 GPCPD1 GPR158 GPR19 GPRIN2 GPT2 GRB10 GRIK1 GRIK2 GRIN1 GSDMC GSDME GSTA2 H1-2 H2AC6 H2BC5 HEG1 HEPACAM HEPN1 HES1 HES4 HEY1 HGD HK2 HLF HMGCS2 HMOX1 HPGD HR HRNR HS3ST1 ID1 ID3 IDI1 IFI27L2 IGF1 IGF1R IL36G IMPG1 INPP4B INSIG1 IQUB IRS1 ITGB4 JDP2 KCND2 KCNK1 KCNK13 KHDRBS3 KIF17 KIF22 KIF3C KLF4 KLF7 KLF8 KLK15 KLK2 KLK3 KNTC1 KRT14 KRT19 KRT20 KRT75 LAMA1 LAT2 LCN2 LDLR LDLRAD1 LEF1 LEO1 LGALS8 LIMCH1 LMO2 LMX1A LRFN2 LRRC10B LRRC31 LRRC32 LST1 MAB21L4 MAD2L1 MAK MAN1A1 MAP7D2 MAPK10 MAPK6 MAST4 MATN3 MBOAT2 MCIDAS MCM3 MCTP1 MDGA1 MDK MELK MFHAS1 MFSD2A MID1 MKNK2 MLKL MMD MMP10 MOCOS MPC2 MPIG6B MRGPRE MS4A8 MTHFD2 MYBL2 MYO1B MYOD1 NAIP NEIL3 NFATC2 NIBAN1 NINL NIPSNAP3A NIPSNAP3B NKX3-1 NOS3 NPPC NR4A2 NRG3 NRGN NRXN2 NTF3 NWD1 OAT OBSCN OGFRL1 OLIG1 OPN1SW OPRK1 OPRL1 OR51E1 OSBPL3 OSBPL6 OSR2 P2RX2 P3H2 PACRG PALMD PAQR4 PBX1 PCDH11X PCDH11Y PCDHB10 PCDHB11 PCDHB14 PCDHB15 PCED1B PCK2 PCOLCE2 PCP4L1 PDE2A PDK1 PDLIM5 PGBD5 PGC PGK1 PGM2L1 PGR PHGR1 PHLDA2 PIMREG PKIB PKMYT1 PKNOX2 PKP4 PLA2G2A PLA2G4D PLA2G5 PLB1 PLCB2 PLD1 PLEKHF1 PLEKHS1 PLK4 PMAIP1 PMEPA1 POFUT4 POPDC1 PPFIA2 PPP1R1B PPP4R4 PRC1 PRKN PRSS22 PRSS27 PRTN3 PRUNE2 PTGER3 PTGER4 PTHLH PTPRJ RAB12 RAB31 RAC3 RAD51 RAD51AP1 RANBP3L RASD1 RASSF3 RBM24 RBPMS2 REG4 RELT RFC3 RFLNB RGCC RHOH RMI2 RNASEH2A RNF152 RNF223 RNLS ROPN1L RRM2 RTN1 S100P SAMD4A SAP30 SAPCD2 SCARB1 SCNN1G SCUBE3 SDR16C5 SECTM1 SELENOW SEMA3C SERPINH1 SERTAD4 SESN1 SESN3 SFTPA2 SGK1 SGMS1 SH2D3C SHC2 SHCBP1 SI SLAMF9 SLC12A2 SLC12A6 SLC16A6 SLC1A4 SLC24A3 SLC25A33 SLC25A48 SLC2A1 SLC2A10 SLC2A3 SLC2A9 SLC30A10 SLC38A9 SLC43A1 SLC44A5 SLC45A2 SLC5A1 SLC6A16 SLC6A20 SLC7A9 SLCO2A1 SLPI SNAI2 SOCS2 SOX9 SPDYE21 SPRY1 SPTLC3 ST3GAL4 ST6GALNAC1 ST6GALNAC5 STC1 STING1 STK17B STK39 STMND1 STRIP2 STX19 SUSD2 SUSD6 SYNE3 SYNPO SYT12 SYT4 SYTL2 SYTL4 TAGLN2 TAMALIN TAOK3 TARS3 TBX10 TBX15 TBX19 TCAF2 TCERG1L TCF19 TCIM TEDDM1 TET1 TFAP2C TFCP2 TFF1 TFF3 TGM3 THSD4 TIFA TINAGL1 TK1 TLCD3B TLL1 TLL2 TLNRD1 TM4SF18 TMEFF2 TMEM121B TMEM176B TMEM47 TMPRSS11E TMPRSS2 TNC TNFAIP8 TNFRSF11B TNFRSF13C TNFRSF19 TNFRSF8 TNFSF10 TNS4 TOX3 TP53INP2 TPO TRIB2 TRIB3 TRMT11 TRPM3 TRPM8 TRPV5 TSHZ3 TSPAN8 TTR TUBA1A UGT2B10 UGT2B11 UGT2B15 UGT2B17 UGT2B4 UMODL1 USP54 VANGL2 VIM VNN2 VSTM2L VWA2 WNT4 WNT5A XDH ZBTB43 ZFP2 ZFPM1 ZMAT1 ZNF367 ZNF629 ZNF697 ZNF703 ZPLD1
